Paper: PMC6367139
Source: Rummagene, which extracts columns of genes from supplementary tables. Genes are given as human symbols even where the study used another organism, and not in the table's order.

Column: rsob180238supp2.xlsx-Cluster_1-GeneSymbol
Caption: Supplementary Table 1
Genes (1366): NR1D1, XAF1, LONP2, TPCN1, ARHGEF37, MFAP5, DENND2D, NANS, COL4A3, IRF4, COQ9, FCSK, ALKBH6, ALB, UROD, EFNB1, UCP2, RBSN, DTX4, LHX8, CLDN10, TRPC4AP, TMEM156, CD3G, GLTP, HAUS4, HEATR5B, HOXA4, IL16, FAM76A, SHCBP1, THSD4, PIEZO2, KCNS3, FAN1, XDH, EMP1, SIX1, WHRN, DCAKD, DOK5, TMCC2, DMRT2, FRRS1L, SKP2, TK1, STOX1, HAO2, PTCD1, SLC26A3, GJA4, C8A, SLC35D2, NDUFA8, PAK5, GABBR2, FDX1, LRP3, PDE3B, KLHL2, HOXA7, RARRES1, ZAP70, STIM2, NDUFA10, WDR76, UNC5C, RTKN, BTD, KIFC1, KITLG, ACBD5, KLF3, DHRS7, ZNF521, FCGRT, POLL, FABP9, NUDT2, SERPINB10, ECT2, POLE, MCM10, ADAM12, PPP1R35, FBXO5, KDR, OSCP1, ITGB2, TRAF3IP3, MATN2, PPP1R1A, CDCA7L, TNFRSF19, PHB1, PITHD1, FHOD1, NPR3, PCMTD2, PBLD, TMTC4, ORAI1, CYGB, TOP2A, GALK2, RAB25, SLC1A5, ARHGEF15, PCGF1, NCAPG, SLC4A11, RBM47, KLHL13, MMRN1, ALDH1A3, DPT, NEK3, CHP1, SLC5A6, MPP1, COX4I1, NDST2, TNFSF8, PHKA2, CCDC68, ITPKB, NR5A2, PAM, CCDC77, AP3M1, PRNP, DHX58, ADAMTS12, CIB2, HSD11B1, CFP, GPI, TCTA, TXNL4B, ITGAE, PRIMPOL, EPB41L3, CAV2, HYAL1, ETFB, TBC1D24, FAM78A, RILP, TEF, CNDP2, PECAM1, BNIP3L, PHYHD1, ANXA5, DTHD1, ATOSB, DGAT1, XPNPEP1, TTK, PRCP, ABHD12, ELOVL6, SDR39U1, FFAR2, CAPSL, PPARGC1B, TSHZ2, BRDT, SLC9B1, ATP6V0B, TMEM14C, SLC25A39, HSDL2, MYH8, ADRA2A, HS6ST2, PBX1, CACNA1A, CAT, IDH1, CMTM2, CPSF2, SLC44A3, TNFRSF17, SPPL3, DPY19L1, APOA2, PNMA8A, SASS6, DCN, PRMT5, QDPR, RAD51AP1, NAPA, APOA1, LRRN1, ZNF428, CSTA, GALNT12, XTBD1, KANK3, PLCG2, PTPRF, ASB9, PRTFDC1, TLR3, ST8SIA4, MAGI3, G6PD, CASK, PHGDH, MTMR14, POLN, EGFLAM, FAM221B, HSF5, CPXM1, ALDH2, GAREM1, DLEU7, ACSL5, TSFM, GLRX, VMA22, AAAS, CS, APOM, BCO2, SHANK2, SPDL1, AQP3, ACVR2A, C1RL, RHPN2, MPPE1, HSD3B7, TTC9, ST3GAL6, CORO1A, DCLRE1B, KRT19, PLBD2, SEMA3G, ACOX2, ABHD11, MTERF1, CHST15, IL1R2, PPARG, RGS6, PRPSAP2, GGCX, SLC12A7, HJURP, SPATA13, CHCHD3, CYYR1, DIS3L, MARCO, MEPCE, TUBA4A, ALAD, SLC4A4, TM9SF4, MOGAT2, BSCL2, SVEP1, MCM5, TMEM54, PPIC, HLX, TEFM, MAB21L1, ZPBP, ALDH1A1, CRH, KAT2B, FAM13A, EBF2, MGME1, ZFHX4, TPK1, SDHD, ARRDC1, CTSH, CBR3, HTATSF1, S100A8, FAM149B1, MFSD11, GRK3, PEAR1, PIGG, LDLR, RASGRP1, CIP2A, ABCC11, RAD51, HIP1R, TUBE1, HYCC1, CPB1, VPS18, SERPINA12, TMEM88, TRMT1L, MTCL3, SCARB1, AURKB, IL5, MTBP, THNSL1, CA4, EVX1, CCDC69, CASQ1, EXOSC5, APEH, LAMTOR1, CBS, MARCKS, CRLS1, ABCA9, PPCDC, ARHGAP29, SHE, PAFAH2, VANGL1, PSMC3IP, ARHGAP25, LAMA2, PRSS12, RALY, ACSS3, ADCY6, PPIL6, TUBAL3, TMEM230, DCTPP1, DEPDC7, NDUFB6, FAM53B, MAPK3, TENT4B, GSS, FRK, PDGFB, CDC20, ISOC1, ABHD6, ITIH3, IRAG2, CLN3, PRDX3, ICMT, FAM221A, FLRT3, MGAT5, DYSF, SLCO5A1, CPVL, PRDX6, THSD7A, AQP7, PLPP3, TF, NCAPH, CLMN, MEST, PASD1, TTC36, CD2, TTN, RRM2, RNPEPL1, TBXA2R, LYN, PEX11G, NHERF2, PLVAP, ITFG2, RNF170, CKAP2L, TBX15, AR, ALKBH7, PANK3, KYAT3, HOMEZ, IGBP1, EPHB4, MLYCD, MTMR4, AP4B1, PPM1H, ERICH1, FN3K, ECHDC3, DYNLT1, TLCD1, GPM6A, TMTC2, OBSL1, RAD51D, EMX2, GMNC, RAPGEF2, RASGRF2, ITGB3BP, BLM, WDR72, VAMP8, ART4, ENTPD3, TMEM185A, MTHFS, INSIG1, TMCO4, DACT2, SLC16A13, NRN1, ALAS2, KCNE4, ANKRD22, CD34, HDAC7, CGRRF1, ECHDC1, ELOVL1, CYRIB, VWA2, CTC1, TGFBR2, NDST1, INMT, HSF4, NCAPG2, INHA, QPCTL, BCL2L15, AVPR2, DNAJC12, INCENP, AHCY, EPB42, NIPSNAP1, TDP1, ACE, OTUB2, C1QB, GLRX5, HADH, GSE1, MPST, TENT5C, WDHD1, AK2, CTSE, PRMT2, ZMYND12, NOTCH4, GTF3C2, SLC9A7, CHPT1, CNTN1, TMEM219, MELK, EZR, TSPAN12, ADORA1, MMP28, JUP, DNAJC19, AURKA, ITGA6, VMA12, PTCH2, PTGR1, AGMO, SLC5A3, ABCD4, HOXC4, LBP, B4GALNT1, CENPM, SCN1A, GCSH, VASH1, MEGF9, KIF18A, PDE8A, UBE2C, EBP, ITGB7, SLC16A11, TPPP, LIX1, AWAT1, TMEM98, CALR3, DYNC2I2, SRR, NME6, CPO, NUDT12, TMEM37, SH3GL2, SCIN, GPRC5D, IFNG, EXD1, RHBDL3, FAXDC2, ACADSB, EXOC3L1, GNPAT, ASH2L, HERPUD2, TUBB, ADHFE1, COMMD9, PIPOX, TBCEL, SLC27A3, SNAP29, VLDLR, GUCY1A2, TCF4, MEOX1, ALKBH8, AGBL5, PODXL, GATC, PDHX, AP1G2, SPRY1, ABHD5, SERPINB11, TMEM216, GPAM, AUNIP, DHRS1, RXRG, SRD5A1, CYP27A1, LAPTM4B, PENK, CCDC8, HPD, GTPBP10, TMBIM1, SREBF2, CTNS, TUBGCP4, ECHDC2, ABCA3, PCDH10, NDUFS2, ITPR3, KEAP1, BRI3BP, WNT10A, PLEKHF1, FAM229B, ADA, MRPL48, PEX7, RGS18, MMACHC, TP53I3, AQP11, GSTO2, DAPP1, ZNF366, MKKS, CAPN6, HASPIN, PTRHD1, BCKDHB, PCTP, BAD, CD40LG, THTPA, RRAGC, CAPS, TMCC1, TAX1BP3, S100A12, LRRC57, CLDN8, CA13, KIF22, IFT22, RNF222, CHST7, KGD4, AGTR2, ITIH5, CARD6, KIF15, SOX17, GHR, TRAP1, AWAT2, SERPINF1, BICDL2, PDRG1, ALDOC, POLR3C, GPR82, FANCG, GIPC2, MCOLN3, LACTB2, ALG10, KIAA1549, MFNG, LRFN2, URM1, RNF125, LRRC3, IPO13, RAPGEF4, NAGA, ACP5, PIP4P1, ANKRD45, NEBL, CADPS2, XKR4, SPR, FRMD3, ITM2A, ECHS1, RNF135, OSBPL7, HOPX, TSPO, ZNF775, UBA7, KPNA7, NCAM2, CCDC18, RAB5C, LCORL, TMEM135, FAM78B, DPP3, SUMF2, L2HGDH, DRC11, NDUFB8, CPLANE2, GCDH, DPP4, RMDN3, GCHFR, SPON1, CD37, ATP5MC3, ADH1A, SMG9, CRYZ, ESRRA, TCF19, NOS3, FUCA1, ADAMTS5, ARHGAP20, C1QC, PLTP, CD36, MYOZ1, RBM4, TRIM58, AQP8, MET, RFC5, CKS2, SLC46A3, OTC, RGMB, SLC10A5, TTI1, SLC46A2, RIC8A, LANCL3, COL4A4, ISM1, ELL3, ACSF2, RASGRP3, CLEC1B, NHP2, SCP2, ARHGAP31, DISP1, MAPK14, USF1, LRWD1, LOXL2, THSD1, THBS3, ACACA, FABP4, REM1, MCM4, PCDH9, KIF11, PXMP2, CHEK1, SELENBP1, SORL1, CDH18, SEMA6A, DNASE1L1, ERP29, GNRH1, HHIP, GPRC5C, MMP9, TACC3, PPT2, SLC25A15, STK32A, VPS33A, FGF7, GAS7, SLC36A2, F8, LHB, FKBP11, COL1A1, TRPV2, IGFBP5, NOL3, CDC6, CDK1, MPZL2, CD226, PLEK2, TMEM204, SH3KBP1, EBF1, BSG, FEN1, TAGAP, OSGEPL1, BPHL, TATDN3, NDUFA7, HCN1, ASB7, MRPS18A, PARP16, PRKCH, RDH11, ACYP1, EPHX2, ACSS2, S100A10, SCN2A, LSS, RNLS, ANKEF1, FAM180B, SPG21, KIF4A, IDNK, PREX2, SIGLEC1, SH3BP5, TUBD1, HAL, SGO1, BRCA2, COPZ1, LMNB1, PTGER4, ADAMTS16, NOVA1, ADCYAP1, FRRS1, ACAA2, KLHL6, RCC1L, CRYBA1, NRGN, GNPTAB, DNAJC16, CDKN2C, LRRC36, METTL1, PCK2, UPK1B, SIRT5, STAMBPL1, RESF1, SLC2A8, OGDH, SLC19A1, HSD17B10, ICA1, CTSB, DPH2, FKBP1A, SLC71A2, FGF9, HIBCH, CCDC142, PPP1CA, CDO1, BPGM, FGR, IMPDH1, PPP2R5A, LIG1, FGF1, HSD17B4, CEP19, LTB, GRAP, IFIT1B, TM4SF5, LRRC3B, COL4A2, TARS2, MSMO1, MECR, FXN, VWF, TPI1, BST1, SLC15A3, CDCA7, STAC, DNAJB7, ADAM15, IL1RAPL1, WNT2, UBE2T, GIMAP6, ASCC2, TNFRSF4, SPAG5, ROGDI, TLCD3A, RPA2, FYN, GPX3, IL33R, TSPAN15, NRM, ALG8, ANPEP, LIMD2, NUDT3, NEK2, BUB1, AHSG, TTLL5, SH2D1A, IFT57, ASPA, LGMN, DSP, NME8, IRS1, FAM171A1, MRPL3, EHF, TRIP13, ADIPOQ, SPA17, PPA1, GPR160, CLU, SHB, STN1, NOX1, CDKN3, DENND2A, NR1H3, G0S2, BUB1B, LIPA, NPC2, BANK1, GLYCTK, PRXL2A, DBI, TIMP4, TSPAN13, EPB41, CD1B, ST3GAL2, SLC16A12, HEMK1, CD38, GUCD1, SVIP, FBLN2, POMT2, TULP2, TAFA1, SNTB1, STON2, DAAM2, PDZK1, COMMD10, UQCRQ, FBP2, TGFBR3, DSN1, ATF7IP2, ALDH3A2, DUSP10, TBCK, CCDC80, KIF2C, CPOX, CNRIP1, RFT1, GALE, NSMAF, NXPE4, FN3KRP, CBR4, ESR1, MIEN1, HADHA, ARHGDIB, CLYBL, LRP2, RBCK1, ECM2, IP6K2, S100B, AP1B1, RASSF9, HOXB1, PLAAT5, ETFA, AFG1L, RLBP1, C2, HIPK4, CD3E, MDH1, PNPO, EXOC6, MALL, LSAMP, MCM8, IGSF8, NIT1, ZDHHC2, GGA2, DHRS4, SDHB, LAYN, TUBB2B, MOK, LINGO4, PRKAR2B, SUCLG1, RAB27A, SELL, SMDT1, ACAT2, SLC6A4, STAT5B, RPUSD2, ZSCAN2, HPN, EIF4E3, CAMK2A, TKT, NMRK1, RFTN1, IQUB, NDUFAF1, DERL2, SLC19A3, LDB2, RHCG, MRPS15, CLCN3, MARCKSL1, MDH2, BCAP31, MMS22L, PCNX4, PAOX, ATP5PO, S100A11, SPATA6, KIF6, RAB4B, SKA1, SLC39A8, NEDD4L, AP5S1, UROS, YWHAE, SELENOP, MIPEP, KAZALD1, GPANK1, RGCC, CIAO1, CCL5, PRR11, IL7, DUS2, NIPAL3, IVD, CAVIN2, YIPF3, C1QA, LCK, MRPL9, EPHA4, STARD4, EBF3, TRIM7, WNT10B, PDHB, EFHB, CFAP53, C1QTNF9, CD59, ACADS, AQP4, SERPINH1, TRAPPC4, EPHA1, SC5D, MME, ZNF423, ENOX1, CIART, HARS2, MYO19, FECH, SHPK, PPIH, CMAS, SFRP2, HYAL2, HEMGN, GDF9, SLC8B1, SYTL3, SDHAF2, NAXE, FGF18, HNMT, HTRA4, TEX261, FLOT2, EMC1, GRINA, APBB1IP, SLC16A10, CASP9, RERGL, CLPTM1, CA2, KLHL25, IGFBP4, ACKR4, NDUFS3, TMEM69, MAMLD1, LIPF, NCAPD2, CA1, CCDC51, ADGRG6, RIPOR2, PTGER2, SLIT3, PIWIL4, HMBS, PROM1, POLA2, LMAN2, ZDHHC16, CCNB2, CD247, SIX4, CER1, HOXB6, FBXL8, SLC15A2, RNASE7, MYO10, TREML1, SLF1, HDC, C7, TTC5, NPC1, ABCB1, TXNRD2, PON2, ATPAF1, HMGCS2, THEMIS2, CPNE8, CMC1, COPRS, SRGAP1, GSTM3, CRYM, MTHFD1, TXNRD3, REEP4, RPP40, COL23A1, MCEE, B3GALNT1, MRPL49, STOM, PTPN4, COG4, KLHL31, MCOLN1, DERA, THAP4, CITED1, RMND1, NTM, CCND3, PLAAT3, ST3GAL4, GSC, THOC5, SLC25A20, TP53INP1, DKK2, CCNJ, M6PR, ZBTB3, TCIRG1, DRC12, MDFIC, OGDHL, FLT1, ALAS1, PCYOX1, TKFC, ATP7B, PLAU, CYP4B1, TAMM41, EEPD1, TGOLN2, CHP2, BMP5, RRM1, LAMA3, ERAP1, PGRMC1, BCAT1, TMEM192, ACKR5, CCDC122, PAMR1, NHERF1, TUBG1, ATRNL1, TRIM13, GRPR, CLEC14A, EPOR, HACD2, CLTRN, HIGD1B, BBOX1, ORMDL2, SHMT1, VSTM4, DOLK, ROBO4, ATG4A, RDH8, NDUFS1, SAXO6, CDCA2, IL17RA, RAB11FIP1, PIP5K1B, TCN1, NDC80, INVS, EPHX1, CPT2, CD79B, NEURL1, POLR3G, CHCHD10, FOXRED2, POU2F3, HMGCL, TBC1D7, ADIPOR2, PALMD, MSRB1, GATA2, F11R, FTL, CD5, FUNDC1, HSD11B2, PCDH1, FSIP1, CDCA5, PTGFR, PRF1, GAB3, ABI3, PSAT1, APTX, MAP2K6, ABLIM3, LYPLAL1, CPPED1, SLC16A2, FKBP4, DBN1, KNTC1, PIK3R6, PCSK6, UNC119, TRUB1, FMO1, THRSP, NUMB, NEK8, PDE7A, ELOVL2, SKAP1, ZNF786, COMMD8, POR, HOXC12, MREG, DDIAS, CCL21, CENPT, AFAP1L1, ARHGAP15, ERMARD, MAN1C1, FDFT1, ETFDH, MRC1, SLC22A7, SAMD3, CIB1, FLT4, EPB41L2, CMC2, ABHD14B, HDDC3, SLCO2B1, MGST1, HEXA, PGLYRP1, LIPJ, PSMB8, MRS2, TRAPPC1, COL5A3, NUDT5, TMEM164, TIMMDC1, PGD, APOE, PYGM, BLOC1S2, RETREG3, SYNGR1, TTLL1, PTN, HEBP1, ADCY4, ACVR1C, SLC27A2, CRIP3, PXMP4, HHEX, HSPA12B, GPR15, HLCS, F12, UNG, IL12A, CCS, CCDC152, KLB, NUDT18, EDNRB, FIGNL1, ERAL1, AIFM2, CCDC62, CBR1, CCNB1, ARHGAP28, BLK, MOSPD3, PEG3, ARHGEF3, ITGA2B, ATP6AP1, CENPP, PFKFB4, PRKCZ, CD47, SLC27A4, PON3, MTURN, TFB1M, DHDH, CMTM5, OLFM4, ADAM2, PFKFB1, FBP1, CALML4, TIMELESS, ARSA, DSG4, TFDP2, ADI1, MYOC, ZNF322, ABHD14A, PARP9, THY1, CRABP2, AIFM1, GDA, TMBIM6, CISD1, OCLN, IKZF3, GJA3, EPB41L5, TM4SF18, NUP155, ZNF74, AK3, DOP1B, ADGRF5, FCRLA, TPX2, EIF2AK1, ANXA2, OLFML1, TARBP2, CERS4, KHK

Column: rsob180238supp2.xlsx-Cluster_2-GeneSymbol
Caption: Supplementary Table 1
Genes (559): GPX1, LYVE1, GRID2, CCL7, PSMB9, SYS1, GMPR2, PTGER3, LIF, ITGA4, SHMT2, CNTN2, NHSL2, CLMP, STOML3, ZSCAN25, UBE2U, AATF, PTPRM, BIRC7, BTG1, PGAM1, RMND5A, IL17RB, FOXK1, USP31, WNT5A, ABAT, TMEM139, KCNA3, IL1R1, HDX, TC2N, SFMBT1, TNP1, LDHA, RASGEF1B, REL, LGI4, MPDU1, GFPT2, RACGAP1, PDK4, HTT, CASP4, RHAG, WDR33, RCAN3, SLC16A1, ADGRG1, KDSR, FZD6, ZP4, S1PR3, ECE1, CNGA2, IGF1, BLTP2, PKHD1L1, SIX6, NMUR2, SOAT1, GDAP1L1, MAP3K6, RPUSD4, FGL2, JAGN1, SLC26A8, DLGAP1, MRRF, THBD, CIAPIN1, PROSER2, PROCR, PXK, HSPD1, FGF10, DNAJA4, VWCE, MEDAG, SLC25A26, GGACT, CLDN5, GCLM, BYSL, BMP7, TXNIP, L3MBTL4, DNAJC25, CIMAP1A, SEMA3A, MMD, NTRK2, MID2, SERPINA6, MYH3, XKR9, SLC26A7, PES1, RARRES2, PAQR9, CDKN2D, PRR16, MYL1, EGR4, DTL, CLSTN2, PPP1R13B, IL1B, IDH3A, ICAM1, IDO1, ERP27, HS6ST1, ENPP3, ENTREP1, NOC2L, GPRC5A, CD1D, CAMKV, SAXO4, IDH3G, TSPAN7, SPATA4, GSN, TMEM62, YPEL4, KCNJ10, COASY, SMPD1, AHR, GLUD1, PPP2R1B, FGD5, MS4A1, IP6K3, ATP1B3, MCM7, PITPNC1, VCAM1, EHD3, ORC5, KCNJ4, ETS1, LEP, RILPL1, IRF1, VDAC1, ELAC2, TMEM176B, KLF15, ADAMTS9, NUSAP1, TGIF2, RGS3, VAX2, HILPDA, HBEGF, ISG20L2, LIPH, ANGPTL2, TGM1, PGLYRP2, CCIN, CDON, SFRP4, PUS7, CDH19, NEK6, ZMAT4, IL12B, HSD17B12, ADIPOR1, CREB3L1, LSMEM1, TRIM5, FPR1, RHOU, TACR2, EFNA1, IKBKG, UGP2, NDRG1, UBE2G2, PEX13, CA5B, UNC5D, LNPEP, NAA40, ACO1, TFIP11, FABP12, HSPB9, GPR45, HMBOX1, ATP13A3, EZH2, AOX1, CAMK1G, FBXL5, WARS1, SNCG, ACO2, PNP, PANX1, MAOB, EMX2, P2RX5, PFKM, KCNK4, ACER2, PPARA, SLC49A4, WNT2B, PHEX, TDRD5, TMED5, KRT32, ALG1, BDH1, FHL5, ABCF1, SLC31A1, PTX3, GAPDHS, IL23A, TMCC3, CMTM8, SLC4A2, TAP1, CHD7, CD70, MAP2K1, FLI1, MYH13, DRAM2, MRPS18B, NFS1, LOXL4, ADM, MRM3, SYT9, SLC3A2, TULP4, PROX1, NPC1L1, AMDHD1, SYCP1, ACSM5, RANBP10, TCF21, HK3, BAIAP2L1, IRAK4, MCMDC2, LPIN3, USP43, HYCC2, SLC24A3, ACVR1B, PTGS1, LGSN, RBP4, VGLL2, ALDOA, DUSP6, PLK2, IDH2, NR6A1, LRATD2, NUTM1, CTHRC1, EIF2B2, ADORA2B, FAM25A, B3GNT5, PML, S100A9, CLEC1A, PLEKHH1, NOD2, LHX6, CENPB, DNAH17, DHTKD1, LHX4, EIF4A1, HACL1, JADE1, ENO3, RCVRN, NEIL2, CDC42EP4, LEF1, PGM1, RIN3, OSBPL10, LPCAT3, LRRC40, PISD, NRIP1, HMGCR, CXCL10, ANXA8, CPN2, MYD88, GCM2, DCAF7, SLC39A2, DSCC1, NUF2, PLXDC1, LRRC28, HARBI1, HCRTR1, TNMD, HAS3, BMP3, CMPK2, IMPA2, DCT, KCNC3, BLVRB, NOP2, EXOSC2, LIPM, SDHC, GYS1, OTUD6A, HSD17B13, IPPK, SLC39A10, FOS, PLEKHG3, RASD1, SLC2A4, TP53TG5, LAMP5, COMMD7, PDCD1, ITPR2, SPNS3, PPIF, SEMA3C, TMEM87B, GZMH, GRB10, NT5C2, RAB13, HSD17B11, SLC19A3, MYL3, DCDC2, PSMA4, SYTL1, PHB2, PADI3, FAM167A, DZIP1L, ADORA3, TBC1D20, STC1, TRMT10A, EDNRA, DMRT1, AGFG2, SH3BP2, PLB1, TRH, ATG4D, CABLES1, SMC1B, IL5, FAM124A, TIMM50, TSTD2, C9, CES3, ATP6V0D1, CER1, RUNDC1, UCN3, WDR76, CHRD, CAMP, WDR91, ZNF70, IL10RB, ETV5, ATP5F1B, PTCH1, BNIP1, DPPA5, GTPBP6, CDCP1, NR5A2, EIF5A, DNAAF11, CEL, ZNF317, PLIN2, ADARB2, IBSP, SLC4A9, ZFYVE1, SLC25A13, ADGRG2, ANGPTL4, CNGB3, METTL24, PFKFB3, POLR3E, MSI2, PTGFRN, ADGRL4, TMEM185B, RAD54L, F3, ASIP, MORN3, HP, LPL, GRIA4, SIGMAR1, ARNT, IL10, PIM2, TNFAIP6, LRP4, IFRD2, TRIM66, SFXN1, PSMD4, STING1, CX3CL1, IKZF1, STARD13, ITIH4, PTP4A3, CCR10, PARVB, ARHGEF26, MRTFB, CRK, EDN2, IL6ST, IL18BP, HERPUD1, RASGEF1C, PEX5, LCN2, SYT13, PEX3, MPZL3, GZMK, TDRKH, MCTP2, TGM3, PGK2, CATSPER4, INKA1, TADA1, GRIA3, NRAP, MMRN2, LRRC52, NUPR2, LIFR, HMOX2, ENO2, GAN, RCBTB1, EPHB6, CLDN3, ENO1, PTK2B, NRP2, WDR88, GGCT, SUCLA2, CBY1, IPO4, HK2, PDE4B, SGK1, SLC2A3, CCDC180, MAML3, CDK17, ZNF408, TGFBI, SEL1L3, COQ6, C3, CCDC73, NECAP1, MRPL17, ARHGAP26, TEX10, METTL22, CHAC1, SLC6A11, STYK1, SRGN, CCL19, SLC22A4, ACTR1B, PSMF1, ARL4A, ANKRD13B, CCSER1, RNF19B, MID1IP1, NXT2, PPARD, UBASH3A, GPR176, NOD1, BCR, TUT1, SGCG, ABRA, UBTD1, BIN3, TRAPPC3, SLC7A9, UAP1, NPFFR2, MAGI1, CPEB4, IMP4, TEX2, GDF5, PLAT, DHCR24, CTPS2, HAUS6, ESM1, RRP9, MCFD2, RRP12, PRLR, NNAT, DLST, IL22RA1, HSF2BP, ADRB2, SLC35A4, NLN, PDPR, TTPA, BATF2, FADS2, MYBPC3, BBOF1, CEP126, PGR, PLEKHG1, ALX4

Column: rsob180238supp2.xlsx-Cluster_3-GeneSymbol
Caption: Supplementary Table 1
Genes (907): LRRC1, RSL24D1, KDM3B, SMAD3, GCH1, SELENOK, BRMS1L, HECTD2, SEC31A, SAMD7, DMBX1, TCEAL1, INSRR, PLEKHO1, LMCD1, ZBTB32, SORBS2, MPPED2, SYNPO2, TRAF3, STAC2, PRSS23, PDCL3, ZNF326, NEMF, RSU1, CUL3, CEP57, MPDZ, IQCF3, ACTN1, PLPP4, FAM3C, B3GNT2, GPRASP1, SSPN, APBB1, PROS1, ADCY10, ATF3, EFHD1, GPC6, ANO2, COL8A1, SGMS1, SLIT2, PDZD4, CSNK1A1, MYLK, PKD1, RNASE1, PITPNB, PNCK, CSRP2, KCNK3, ZHX3, ABRACL, SRSF12, IGF2R, ATP2A2, GEM, MYLIP, RASL11B, GUCY1B1, TCF23, MAPK4, ATP5IF1, RBM11, MBNL1, ILK, NDNF, PDE3A, PKD2, LOX, DUSP26, LRRFIP2, CTTNBP2, ERF, CD274, IL17B, GPR87, TPMT, F9, KCNJ14, ZNF292, ITGA10, ITGA1, F2, ARCN1, DKK3, SLC25A32, PKM, TASP1, ADAMTSL4, MATN1, IGF1R, CEBPZ, PABPC5, NPTN, CD80, CCR2, C1QTNF7, PDLIM2, TIGIT, ANTXR2, NETO2, RCHY1, PTBP2, ACTN2, BAG2, SGCA, PTPN11, BAZ1A, SMARCE1, ATAD2, DNTTIP2, PPP4R2, PAPSS2, RB1, UFL1, TMEM117, PHTF2, CPNE2, PAWR, FOXP1, PRUNE2, ATP6V0D2, TEAD3, WRNIP1, PRDM6, GREM1, RNF144B, ZZEF1, PARM1, LDB3, WDR1, CDC42BPB, CFAP43, SLC17A4, ETV3L, TIFA, PLA2G4E, PRKCA, GLIPR1, RAI14, MTFMT, TANK, SLC12A1, ACTA2, MTUS2, GNPDA2, SEC23A, ZDHHC23, HSPB7, GPR37, EFEMP1, EPHB3, EPAS1, ITGB1, HNRNPLL, TPM1, TFRC, ELOC, PDE1A, WDR47, CPXM2, GNB4, TNNC1, ROM1, LRRC7, LRRIQ1, AQP1, NAA15, EDA, KCNA10, GOLIM4, SNTA1, SGCE, TMEM178A, MROH2B, LEO1, MAMDC2, PHAX, KMO, HSF1, TBC1D8B, PALLD, GRK7, ZRSR2, ELOVL4, ZMPSTE24, RNGTT, NOL11, DIAPH2, NSD3, MMP24, EML1, ITGAV, HSPB6, ZBTB16, FGF21, VPREB1, ACSBG2, PAXBP1, WDR7, TCEAL9, EIF1B, RECK, ANGPTL1, MYOZ2, USP28, RGS5, KCNS1, CACNA1C, RYR3, CIT, FMOD, PLXNB1, MEP1B, SCAND3, CLK4, SPAG17, DNAL4, CCN1, SEMA6D, ARSJ, ZCWPW2, ACTG2, STK38L, GRB14, TM4SF20, CCDC3, CDH8, CREBRF, TMEM270, HK1, ZNF451, SCGB1C1, ME3, REG4, FAM181B, KCTD16, SELENOM, KCTD19, PRKAB2, FLNA, MATN4, SLC18A3, AP4E1, RAPGEF5, SEZ6, COBLL1, HDGFL1, ITPR1, RLN1, PLGRKT, CAMK2D, FN1, CWC22, MED13L, OPTC, ASCC3, STK39, MYH1, FGFR2, CLIC4, SGCB, SMAD5, SMARCA1, BEND5, SLC35B3, ENDOD1, TRABD2B, CAPZA2, FGD2, ZNF275, FBLN5, TMIGD1, ZKSCAN1, MAP4K3, EFR3A, PAPPA2, TLR6, ANK3, ITGB1BP2, VPS37A, NAALADL2, COL21A1, MAP3K2, PPP1CB, WASL, OLFM3, CPED1, HCFC2, PPP2R5E, RHBDL2, CHIC1, RPRD1B, ENOSF1, MFSD2A, KCNAB1, NFXL1, RYR2, AP4S1, CTSK, AKAP6, LMOD1, DNAH7, ATP8B1, BEND3, RBM27, LRRC59, KCNIP1, SMARCA5, PJA2, TACSTD2, DTNA, FHOD3, PDCD10, LUZP1, RRM2B, TXNRD1, TSPAN2, WDFY3, SLC35H1, PPM1K, GLIS2, HNF4G, USP54, RSBN1L, PEAK1, SEL1L2, TIMP1, TBC1D23, ANKRD44, TBXAS1, ENKUR, STK33, ATP2A3, SCN8A, LGALS8, PPP3CC, INPP4A, YAP1, PFDN4, ITIH2, GTF2E2, REEP3, HSPA4, ACVR1, GATAD2B, EPHA3, HTR1B, SEMA4F, TESK2, NEK10, NIM1K, NT5C1A, PLOD2, PRRT3, GLS, CCNB3, ZDHHC17, MYO9B, SLC16A7, UBE2E2, TRIM72, HGF, NLGN2, ODF2L, RAP1A, SLC20A2, TNNI2, LYZL4, DKC1, MGARP, PALM2AKAP2, PRKG1, TYR, NXN, MAP2K4, GPRIN2, MINDY3, F2RL1, OMA1, OAZ3, TNNC2, WNT8A, NET1, ADCY8, SSC4D, CHORDC1, TCF7L2, SPATA24, SLC25A31, TUB, TNFRSF11B, ADCY5, TPD52L1, YWHAH, SELENOS, RFX7, DIXDC1, KCNJ8, GALNT3, DEK, THOC2, CCDC6, ASXL3, ZNF385D, NXPE3, POLK, ZNF652, ZNF214, PYGL, MXD1, SLMAP, MOV10L1, SOCS4, UBE2W, PTPRD, ATP1B2, HEPACAM, ENY2, GOLGA3, NAP1L1, LTBP1, VCL, KIF26B, MERTK, MPP7, RASL11A, PDP1, DCLK1, CALM2, INO80D, RIC8B, CLCA2, UCMA, AK4, DAPL1, RNF150, NSRP1, CSN2, EPC2, CORO1C, HDHD2, EHBP1L1, KCNA6, CRIM1, DNAJB9, TYRO3, GLP1R, CLSTN3, KCNMB1, SLC7A2, NT5DC3, PLA2G12B, FAS, CDK14, CDH17, RASA2, LNPK, TBC1D2B, ZFX, CPA5, CDS2, SLC22A2, ST3GAL5, CNTLN, SERPINI1, PLS3, SERPINE2, TACC2, EVA1C, PIK3CA, CCR8, HIF1A, FRZB, MAPK6, HOMER1, TAFA4, PORCN, KLRG1, NPAS4, SPIRE1, STK17A, RBPMS, SCN1B, DUOX2, ZC2HC1A, PACSIN2, PLN, TNFSF13B, ANKRD37, PRKAG3, STEAP2, SGCD, DDX5, ABCC9, OSBPL8, AFF4, NOX4, FKBP5, TAC1, PCSK2, AARD, ANGPTL7, POMGNT1, SPP1, DGKI, DRC8, DIAPH1, PDLIM3, RSBN1, RBPMS2, RTL4, CDH11, USP42, TNNT2, FBXO32, RAB23, RNF149, FRY, UGGT2, CNN3, MICU3, ME1, VAMP4, ZFAND6, FEZ1, SLC17A1, PKN2, CARMIL1, CACNB2, COLEC11, CACNA2D1, AFG2A, ROBO2, SYCP2L, PIAS2, ATXN1, PPP6R3, OGN, CHD2, VEZT, MYH9, BCL7B, MAP1B, SLC7A1, C3AR1, PERP, NGDN, RAB3GAP2, ABL2, DUS4L, GALNT2, RAB15, AZIN1, CALD1, SLC39A6, REXO2, SBDS, ETNPPL, GASK1B, PHLDA1, MUL1, MBOAT1, VCAN, RBM34, GK, ZC3H14, SUB1, ASRGL1, MTMR7, GLT8D2, SYPL2, NPY1R, CFAP97, IRAG1, HSPA13, CADM1, SPARCL1, MAT2B, ROCK2, SLC25A30, VRK2, DIAPH3, FIBIN, KCNH2, TNIK, ARID4A, NT5E, WWP2, MYO1D, PIANP, POPDC1, TMF1, ADAD1, GLIS1, PGM5, GPR75, NSMCE2, SEH1L, MECP2, PFKP, MACF1, TFG, RSF1, BEND6, SNX4, BCL2L1, KCNA1, SLC41A2, CALU, GPM6B, TUSC3, PRKAA2, MGRN1, BICC1, TAF1A, AFF2, STEAP1, JPH2, TEX11, MSN, TMC1, CTSC, AHI1, ZNRF3, ZNF804B, KCNA5, NABP1, ADAM22, ROCK1, ADRA1A, MAPK8, FAM131B, GABRA3, EDIL3, TMED7, NSUN6, HSPH1, PSMG1, PDXDC1, BCL6, TAF4B, COCH, TRPM3, NR4A3, ARL6IP5, BPNT2, CCT3, MACROD2, MYEF2, MEIS1, MYO18B, GLS2, MFAP3L, ITGB6, LDLRAD4, KCNA2, B4GALT4, BRIP1, ADRA1D, MYLK4, ZNF287, MYT1L, SOX1, MIER1, NMD3, NEUROG1, ZNF644, PCDH7, SENP5, KIAA1671, ONECUT1, CAP2, CD86, DYNLT2, A4GALT, GOLT1B, PDE5A, SPEM1, DIP2C, ETV1, PFN1, B4GALNT2, TLCD5, BLOC1S6, ANXA4, ZBTB10, BMPR1A, MARK1, SKIL, SMOC2, PRRT1, ASIC1, TPM4, STK24, WDR12, ANKRD10, CLDN18, KCNMA1, PXYLP1, MRAS, IL5RA, PDE4D, TPM2, CDKL2, TRAFD1, MYOM1, CCDC82, SLC4A7, MSRB3, IFRD1, ELL2, HPSE2, TMTC3, MYH11, INSC, GRK4, SLC14A2, ACTR3, FHL2, KDM2A, PTCHD1, MANSC1, CASQ2, SLC18A1, ATRX, PTPDC1, OR51I2, SEC63, MCL1, SLC44A2, LIN7C, LOXL3, DPYD, FAM184A, EARS2, DOCK7, CES5A, GOLPH3, PPP1R9A, KLHL32, ORM1, MAT2A, GTPBP4, SUSD5, PDE6C, DNAJC18, AFAP1L2, CNKSR3, PTH1R, SLC22A3, ERBIN, USP53, TMEM26, NLGN3, PPT1, TMEM63C, NPHS2, FGF13, IFT81, TFPI, DMTF1, MED30, ATF1, MSANTD2, CHSY3, PI4K2A, NKAIN1, CACNB1, TMPRSS11D, SLC67A2, CCKBR, GSTA4, FAM91A1, TRPC1, HUNK, CCN2, RAB6A, DDAH1, NDE1, RASSF2, BCAS4, ERBB4, EPHA7, RGS1, CAMK1D, TES, CHMP2B, SOX6, DDIT3, SPRTN, MFGE8, LRCH2, AGL, TASOR2, P2RY14, ANKRD42, BICD1, LBH, HTR3B, ALKAL2, CEP192, FMR1, JAM3, NAPB, ADAM19, CEP41, SNX7, SLC38A11, TMEM108, USP45, STC2, BAG3, PAK1IP1, CDKN1A, GMDS, ETV6, CSRP1, BCHE, MAN1A2, THEMIS, ITGA8, ARID4B, ATG16L2, SRSF5, REC8, GGT7, NEK7, ACTBL2, CCN4, ACBD3, N4BP2L2, RWDD2A, DCAF6, RABGAP1L, STRIP1, NKD1, ADCY2, MEF2D, PARP8, PCNX2, TGFB1I1, BMF, SLC18B1, POU2F1, MCOLN2, OTUD7A, F10, EGR2, JPH1, ADARB1, HTR2A, IBTK, STX7, XPNPEP2, ACTR3B, PNMA1, SMTNL2, WFDC3, DNAJC21, HSP90AA1, MGP, ATP4A, PAPSS1, NIBAN1, KCNT2, GPSM2, PLCL1, TCERG1, NOXRED1, FNDC3B, S100A3, KLHL11, CPNE6, MORC1, MFAP4, ANKH, IGLL1, NDUFAF4, RLF, AKT3, HNRNPH3, PLEKHG5, COL12A1, FBXO33, ANP32E, GRWD1, CEP120, CCT6B, SLC35F1, MYL9, UPK1A, ANGPT2, ABHD1, CD74, TMEM39A, COG6, ADCY9, COL4A5, MAP2, SAV1, CCNB1IP1

Column: rsob180238supp2.xlsx-Cluster_4-GeneSymbol
Caption: Supplementary Table 1
Genes (557): BCL9, GABRA2, NEDD9, COL14A1, KIAA1328, SCN2A, IGF2BP3, CNTN4, ZMAT2, IPO9, B3GLCT, SOX9, PON1, PMS1, RUNDC3A, PPP1R14D, SYCP2, CTDSP2, ZFP90, FBN2, B4GALNT3, ELAVL2, JAG1, RTN1, SKA2, TRAPPC6B, LY86, SLC18A2, SLC7A14, FAM219B, JPT1, ZNF274, CKM, CX3CR1, REEP2, AP3B2, BAMBI, GORAB, LRRC4C, DNAJC5G, MTCL2, ZUP1, ADGRF4, MYBL1, FAM81A, PTPRQ, ERLIN2, TMLHE, GALNT16, HCLS1, PLXNA3, PEX2, WDR44, HIP1, ANGPTL3, STMN2, LTA4H, ST8SIA3, TENT5A, ROPN1, AGAP3, SP5, TGM6, RGS10, MGAT4C, CSRNP3, VKORC1, CFAP36, SHOX2, AQP10, CDKN2B, DYNLL1, EFNA3, VIPR2, CKMT1B, PIBF1, SCG3, INTS12, ARMCX2, CHL1, COL5A2, CETN1, PRKCI, MEIOB, NEFM, SULT4A1, NCAM1, NMB, CDS1, CLCN6, NECAB1, IFITM5, PDGFD, TRIQK, RRAD, CAND2, LMO4, WDR31, KCNK10, DACT1, CTNNA2, CCDC181, ATP1B1, FABP3, GFRA1, SCRN1, TIPE3, CLEC4E, TGFB3, TBC1D19, GLT8D1, GNAZ, SPOCK3, CWC27, TTC12, XPO1, CGREF1, CCDC30, FIG4, TH, B4GALT5, MSR1, RAB38, TTC9B, ZP1, SERPINF2, KIF5A, KCNAB3, SLAMF9, JUN, RGS7BP, DOCK8, DPEP2, GAP43, GNA15, KANSL1L, ADRA1B, IMPA1, LCAT, SYT10, HAPLN1, WDR35, HECW2, ANKRD29, EIF2A, KCNJ3, LCP2, RUFY2, KIF3A, FGB, GOLGA1, P3H3, PDILT, MLLT11, DYNC2LI1, PRELP, SLC1A1, RFXAP, CD101, WIPI1, LHFPL5, ANO4, FABP1, STK40, ENKD1, ZNF226, PYGO1, UCHL1, HRG, BGN, SELENOT, CACNG3, EYA1, ATOH8, HOXA11, CLVS2, USP27X, FBLIM1, ANTXR1, SERPINC1, PACSIN1, ARL2BP, GPN3, SSBP3, ASB11, KLHDC9, F9, KPNA5, AVIL, PPP2R2C, PCSK1N, ARHGAP12, SLC6A15, DZIP1, PATL2, BMP4, SMG8, CAPRIN2, TLR2, CCDC141, FAM216A, FBXO30, ST6GAL2, NRXN1, NTPCR, FUCA2, CRISPLD1, ABHD4, SLCO1C1, ZNF793, PPP1R21, SARM1, AMACR, ZRANB3, HMGCLL1, SLC16A9, COQ5, REPS2, NEFH, KY, XRCC5, PLA2R1, SERTAD4, HTR1A, CRYBA4, MCU, PTPRZ1, CHRNA3, KCNB2, KRT27, SCN9A, FGG, POGLUT1, ARL3, NUDT9, PLXDC2, MIP, KCNK13, METTL5, SGPL1, ALOX15, SYT17, ALDH1L2, CASP1, CFAP70, SCG2, CLEC7A, PIGR, INSL5, FSTL1, CNMD, POGZ, RSPO2, GOLM2, CCDC89, MLF1, KCTD8, ABCB8, KIF5C, ATG4C, PIP, FGL1, LRRC73, FBXL22, NTN4, PLCXD3, POU6F1, COQ2, SSMEM1, DNASE1L3, ARG2, GARNL3, OMG, KCNK2, ZNF280D, ERBB2, RASSF4, ZNF605, STX2, CREBL2, TTR, FANCL, CCDC88A, SLC8A1, ALDH1A2, ZFP37, FCHSD2, NTN5, FILIP1L, ERICH5, HOXA10, ZBTB24, PPP2R2B, FZD2, APBA2, PLSCR5, PPIP5K2, HESX1, SH3PXD2A, ITPRID1, KCNIP4, IAPP, ZNF311, RAB6B, WEE1, LRRC49, GABRB2, BBX, ZFPM2, SH3D19, KCNH1, BZW2, KCNK9, ALCAM, RARS2, MTHFR, ENPP6, ACTL6B, KCNA4, IGSF10, KCNJ5, CDC42, ITGB8, LPCAT2, FAT4, GDPD1, SLC22A1, HUS1B, OSBP2, POGLUT3, IRF5, ENPEP, CHST10, CASP3, PDYN, ADGRL2, WNT5B, BHLHA9, HAND2, SLC28A2, KCNE3, WNT8B, CSNK1G1, SLC9A5, CHRNA5, TMEM130, PPP1R12B, APCS, DYNC1I1, SYT4, SYT1, C1GALT1C1, PLXNB2, NPY, LURAP1L, IGSF3, PRKACB, CCDC110, CH25H, RIT2, SPTLC3, ZMAT3, UNC13C, ELAVL4, SCAI, SYTL2, RND3, IRAK1BP1, DGCR2, FBXW12, DNAJB4, TMEM196, ULK4, USP13, CFAP210, SOST, GLDN, PAH, VIP, MMP12, RGS4, HS1BP3, JADE2, NYAP2, SFXN3, PMVK, DYNLRB2, SGPP2, ST8SIA1, P2RY13, KCND3, MMP16, PTPRO, EEF1A2, CYTL1, DNAJC27, SYT6, SLC17A9, PTH, LSM5, SLC10A4, STX1A, ALKAL1, NGB, BOC, ZNF483, OSR1, DDHD2, NRG3, CCDC102B, CREB3L4, BDNF, SLC35D3, MIS18BP1, MMP11, TMEM74, SFMBT2, LRRC17, AP1AR, LRIF1, NCALD, SEL1L2, GNA12, MPEG1, FAM114A1, FNDC8, COTL1, APOF, CNGB1, NEK9, RYR1, KLHL20, WRN, CEP97, PWWP2A, SIGLECL1, SEMA3D, MAPK10, SCN4A, EIF5A2, SPIN3, SST, LIMD1, EVI2A, SLC46A1, TM4SF4, GGPS1, KCTD4, PKDCC, TRIM36, MYH10, PLAAT1, CHDH, UPB1, FOXN4, TOMM20L, TMEFF2, DDX25, IL13RA2, ABHD1, LCA5, ZNF454, ANKRD1, INTU, HHATL, VSTM2L, MMP2, CTNNA3, IFIH1, TLX2, DYNLT3, LYRM7, MVB12B, SHC4, LRRN3, CATSPER3, G3BP2, TMEM68, ZNF189, ROBO1, ZNF660, SLC35F4, FAM20A, RESP18, IL36RN, VTN, PBX2, ITGAM, IFT74, FAM171B, BRINP3, SIPA1L3, ATR, ATP11C, SETDB2, RSAD1, NAALAD2, AMBP, SNAP25, ADAT2, ZNF346, ACTL7B, ADGRB3, PAX6, PPP1R3C, ZNF688, PPEF1, TENT5B, AOAH, MNS1, ENTPD6, ZNF213, FKBP1B, NLRP3, TBX20, RBFOX1, HSPB2, OTOR, GPR183, POSTN, KBTBD3, CXXC4, LIMA1, RAB11FIP3, CCDC42, PRDM5, HPGD, PTAFR, NMBR, ZNF362, TSSK4, MCUB, NYAP1, SLC37A2, ATG9A, GSKIP, CYTIP, THAP6, ANAPC1, CAMK2G, CEP162, ZFYVE26, PANK1, SLC25A27, MMP14, RWDD3, MBL2, CABP1, TRIM69, ADAMTS6, PTPRJ, PROC, ZNF174, KATNAL1, CCDC39, TMEM35A, CNPY2
